Paper: PMC12036011
Gene lists read by software from the paper's tables and supplementary files (Rummagene). Names were converted to human gene symbols, whatever the organism studied; row order is not kept.

Column: skaf090.nxml-Table_2-Target_gene1
Genes (5): SOD1 FOXO1 MSTN IGF1 IGF2
